Paper: PMC12237934
Gene lists read by software from the paper's tables and supplementary files (Rummagene). Names were converted to human gene symbols, whatever the organism studied; row order is not kept.

Column: DataSheet1.docx-5-SSR_type
Genes (3): EXOSC9 EXOSC10 CFD
